Source: Rummagene, which extracts columns of genes from supplementary tables. Genes are given as human symbols even where the study used another organism, and not in the table's order.

Genes (12): IL16, IL17A, MIF, TNFSF10, CSF1, CXCL9, IL10, IL18, CCL5, CCL27, CXCL1, CCL2
Column: Data_Sheet_1.DOCX-1-Exposure
Caption: data from GWASs on circulating inflammatory cytokines and PD, with detailed information listed in **Supplementary Table 1**  Click here for additional data file

Paper: PMC8923644
